Gene lists read by software from the paper's tables and supplementary files (Rummagene). Names were converted to human gene symbols, whatever the organism studied; row order is not kept.

Genes (7): ATP2A2 ATP2B2 ATP2C1 ATP2C2 GAPDH HPRT1 KRT18
Column: endo5943.nxml--Common_name

Paper: PMC7108505
